Paper: PMC11044175
Gene lists read by software from the paper's tables and supplementary files (Rummagene). Names were converted to human gene symbols, whatever the organism studied; row order is not kept.

Column: ao4c01195_si_002.xlsx-Table_3-Table_3_List_of_Significant_drugs_for_the_most_mutated_genes
Genes (5): DNAH9, ABCA13, FSIP2, FLG, DNAH6
